Paper: PMC8458097
Gene lists read by software from the paper's tables and supplementary files (Rummagene). Names were converted to human gene symbols, whatever the organism studied; row order is not kept.

Column: 42255_2021_458_MOESM10_ESM.xlsx-Enterocyte_progenitor_di_down-Genes
Caption: MALDI–MSI allows analysis of metabolites directly in tissue sections without isolation bias. We identified 2**9**  Pathway enrichment of differentially expressed genes in major intestinal crypt populations split by gut region in HFHSD mice. Enriched KEGG pathways in differentially expressed genes between CD and HFHSD conditions in major intestinal crypt populations split by gut region. Pathway enrichment was performed using Enrichr and a Fisher’s exact test. Genes with FDR < 0.01, logFC > 0.1 were considered and weighted by their logFC (Methods)
Genes (15): EEF2, GPX2, GSTM1, IGF1R, MARCKSL1, MBOAT1, MCM4, NDUFA6, NEDD4, PABPC1, PPP1R1B, PTPRF, SLC12A2, SNRPG, SORD

Column: 42255_2021_458_MOESM10_ESM.xlsx-Goblet_cell_proximal__down-Genes
Genes (26): ALDOB, ATP1B1, BPNT2, CLCA1, EEF2, EIF4B, EML4, GLUD1, GTF2A2, H2AZ2, IVNS1ABP, KIT, MMP7, NOP53, NPC2, PABPC1, PDCD4, PDHA1, PIGR, PLAAT3, PPP1R1B, PTMA, SCIN, SDC4, SLC12A2, SORD
